Paper: PMC12198120
Source: Rummagene, which extracts columns of genes from supplementary tables. Genes are given as human symbols even where the study used another organism, and not in the table's order.

Column: DataSheet1.docx-0-NO
Genes (14): RPS5 RPS17 RPS16 RPS20 RPS13 RPS23 RPS21 RPS26 RPS24 RPS25 RPS15 PSMD1 RPS18 RPS19
